Paper: PMC7610615
Source: Rummagene, which extracts columns of genes from supplementary tables. Genes are given as human symbols even where the study used another organism, and not in the table's order.

Column: EMS118413-supplement-Supplementary_Table_3.xlsx-TFome_screen_log2_scores-Supplementary_Table_3_TFome_screen_differentiation_scores
Caption: 65 TFs in all three lines (Fig. 1b, Supplementary Fig. 2e, Supplementary Table 2, **3**)
Genes (1435): SHOX, ZNF154, ZNF518B, ZNF559, GSX1, CDX1, ZC3H15, TEAD1, ONECUT2, DLX3, HOXC13, ZNF267, ZNF311, THAP8, ZNF875, TBX5, NFATC3, GLI4, ZNF664, PRDM5, MYRF, ZNF404, HELT, ZNF675, EGR1, ZMAT2, ZNF562, ATXN7, ZNF467, ZNF518A, KLF7, ZNF579, ZNF852, LHX2, ZSCAN12, HIVEP2, ZNF717, ZMAT3, GATA4, KCMF1, LEF1, PITX3, ZNF839, ZBTB11, ZGLP1, SOX12, SP6, ZNF93, ZNF382, TGIF2, ZNF66, MSX1, SOX4, HMBOX1, ZNF630, MNT, PAWR, ZNF71, RC3H2, PRRX2, TEAD2, ZNF10, ZBTB40, HHEX, ZNF221, SP4, VAX1, JUND, ZNF266, HOMEZ, TERF2, ZNF706, ZSCAN32, DMRT3, KLF12, TBX20, DPRX, FOXB2, IRF8, ZNF791, ZNF677, ZNF787, ZNF837, CREBL2, TBX21, NPAS2, THAP6, ZNF491, MYBL2, ZFP36L1, ZNF821, KLF2, TAL1, ZNF74, RFX5, ZNF582, ZNF709, ZSCAN9, CRAMP1, ZNF615, DPF1, ZNF212, ZNF682, SP7, ZNF302, LMX1A, BOLA3, ZNF384, FOXD4L3, ZNF581, HOXC6, ZNF843, MYOG, MESP2, CUX2, TFE3, IRX4, ZNF468, HNF1A, ZNF248, LBX2, RUNX2, ESRRG, HOXD1, ZNF275, ZNF623, ZBTB7C, NR5A1, RBAK, HSFY2, TCF21, ZBTB21, ZXDA, MSGN1, SOX2, UBTF, KLF8, MYC, ZNF695, EMX1, PGR, HOXC4, GATAD1, HOXD12, HOXB2, DLX6, TFAP2D, ZNF671, PDX1, ZSCAN26, ZNF232, ZNF541, ZFP3, NFIA, VAX2, TPRX1, THAP11, DEAF1, TFAP2C, E2F5, BNC2, MTF1, NR1H4, ZBTB43, ZNF783, LHX5, NCOA1, MYOD1, NR1D2, ZNF44, TRERF1, ZNF580, ZNF16, HOXB8, EPAS1, POU6F1, PHF2, E4F1, ZNF516, THAP1, LHX8, GATA1, HSF4, NFYB, ZNF85, PKNOX2, CIC, DNAJC2, BATF, ZNF436, POU2F1, ZNF215, ATF7, ZNF70, E2F1, CARHSP1, ZNF418, ZNF18, SNAPC4, AHCTF1, ETV3, EN2, FAM170A, ZNF528, MLLT1, ZNF610, POU2F3, RXRG, ZNF335, ZNF398, ZNF319, ETV1, FOXO1, HNF4A, NEUROD4, ZNF835, ZNF705A, NFAT5, MIDEAS, ZNF530, HOXA4, EGR2, ZNF684, ZBTB26, ZNF704, ZNF536, ZBTB16, ZNF177, ZBTB49, THRA, IRF3, TLX1, ZNF471, CREB3L2, PHB2, ZNF696, ZNF789, ZNF497, LHX9, TSHZ2, ZNF596, ZNF486, ATF4, RBPJ, ZNF140, NEUROG1, PROX1, ZFP2, ZNF654, SIX5, SOX30, ZNF283, ZNF586, HDX, FOXA3, RFX6, MLXIP, ALX3, BACH1, TWIST1, ZNF488, ZFHX2, DUX4, RARA, ZNF174, ZNF48, ZNF668, IKZF4, ZNF492, ZNF233, ZNF280D, ZNF532, ZNF8, TADA2B, FOXJ2, POU3F4, EZH1, MAFF, ZNF776, ZSCAN25, ZFP69B, ZNF26, ZNF277, HES5, ZNF697, TBX4, TCF7L2, USF3, BHLHE41, ZNF575, ZNF501, SOHLH1, ZNF587, ATOH8, BHLHA15, HOXA1, GSC2, MECOM, IRX5, ZNF251, ZNF383, ZNF229, FOXJ3, TBX3, OLIG1, ZNF700, MAFB, CEBPE, ZNF775, LBX1, FOXD4L5, CTCFL, TFAP4, ZNF705B, DLX1, DR1, ZNF687, ZNF235, MAFK, PRDM13, MEOX2, HSF2, ZNF280C, HES7, CTCF, TBX10, ZNF544, RORC, ZNF552, FOXD4L6, DMBX1, SRF, ZNF652, ZNF83, HOXB1, FOXR1, SP100, ZNF511, INSM2, PRDM10, STAT2, TCF15, ZNF786, ZSCAN21, ZNF672, SOX10, NPAS4, PAX5, ZKSCAN5, ZBED3, UNKL, ZNF426, SKIL, ZNF729, ZBTB20, ZNF324, DPF2, KLF14, ALX4, ZNF333, ZNF718, ZNF830, ZNF620, EZH2, ZNF79, ZNF20, ZNF282, SALL1, HOXD13, WT1, BBX, ASCL1, MEF2B, CPXCR1, OLIG3, KLF6, MAFG, ARNT, TFDP1, HMX3, ZNF420, JUNB, TUT7, ZNF490, ZNF148, SETD1A, MAZ, PITX1, NFKB2, ERG, GLI1, ZNF662, MESP1, CENPT, ATOH1, ATF6B, BCL6B, GMEB1, TGIF2LY, ZXDC, KLF9, NEUROD6, SUZ12, EMX2, CREB3L3, NR2F6, TSC22D2, GLI3, SIX2, NOTO, TBX19, ZNF219, DBX1, ELK4, TFAP2E, EVX2, ZNF441, ADNP, HOXB9, MEOX1, DMRT1, FEZF1, ZNF320, TCF12, ZNF555, HOXD8, SALL4, HESX1, ZBTB8B, BMP2, HES2, ZNF460, NR2C2, NR4A1, ZNF680, TFAM, PRDM4, ISL2, HOXC8, ZNF273, MIER1, ASH1L, ZNF211, ZNF124, SIX4, ZBTB5, ESRRA, FIGLA, ETS1, BHLHE22, ZNF180, ZNF165, ZBTB10, TEF, ZSCAN5C, ZNF546, DLX2, HIC1, CDX4, ESR2, GRHL3, IKZF2, ZNF708, OTX2, ZNF608, ZFP69, ZNF707, TUT4, ZNF500, TFDP3, ZNF560, HOXD3, ELF5, DBX2, RXRB, HOXA9, MXD4, ZNF726, NFATC1, ZNF182, PAX3, REL, KLF5, ZBTB17, AEBP2, FOXF2, PHF20, ZNF37A, HOXB5, FOXH1, NOBOX, SP8, TBX6, ZNF714, ZNF268, ZNF92, ZNF217, BARX2, TCF4, ZNF543, ZNF366, NPAS1, TBX18, NR1D1, ZBTB38, ZNF98, ZNF778, TOX4, ZNF782, FOXL1, ZNF253, ZNF626, ZNF462, ZNF585B, RAX2, LHX6, E2F6, MEF2C, CDC5L, ZNF713, EBF3, FOXE1, ZNF846, MEIS1, PLEK, ASCL2, ZNF296, LHX4, ZNF621, SIX6, SOX3, FOXS1, DNAJC21, NFATC2, ZNF749, PLAGL2, PROX2, SOX8, ZBTB44, GABPB1, ZNF260, MAEL, ARID3A, MEIS3, SPI1, ID4, ZNF445, PCGF6, ZBTB32, CAMTA1, ASCL4, HEY2, BARHL1, HOXD11, ZFP57, ZNF45, ZNF512, GCFC2, ZNF143, IRF5, ZNF155, PKNOX1, PRDM1, TCF23, ZNF484, ZNF433, ZMAT1, MYF6, ZIC1, TSHZ1, RCOR1, ZNF785, IKZF3, GSC, ZSCAN31, MITF, GON4L, SOHLH2, HOXA7, ZNF431, ID3, ZNF625, CIZ1, NRL, GATA2, ZNF34, ZNF358, POU6F2, ZNF705G, ZNF429, LCOR, MLXIPL, ZNF573, ZNF667, BHLHA9, ZNF81, ST18, ZNF597, OTP, VSX2, MIS18BP1, RFXANK, AKNA, ZNF276, BATF3, ZNF317, ZNF540, ZSCAN23, ZNF473, ZNF432, TLX3, ZNF585A, HIF3A, ETV7, PPARD, RFX4, EGR4, AFF1, ZNF808, ZNF43, NFYA, ZNF793, SMAD9, ZNF396, PRDM6, HLF, CREB3L1, ZNF256, FOXN2, ZNF440, ZNF740, ZNF613, POU5F2, NFRKB, KLF3, ZNF774, ZNF567, ZFP82, GLIS1, BOLA2B, BHLHE23, TWIST2, ZNF669, TCF7L1, TCFL5, SMAD4, ZNF189, ZNF300, GATA5, ZNF692, ZNF202, ZNF479, BSX, FOXN4, ETV3L, SP2, NR2F2, ZNF766, SETBP1, ZNF181, ELF4, SPDEF, ZNF394, NHLH1, ZNF681, ZNF507, LMX1B, ZNF23, EN1, SMAD1, HOXA5, AHR, KLF17, ZNF346, BACH2, PBX2, RREB1, JUN, HOXD4, ZNF827, THAP3, ZNF549, ZNF678, SPIC, NFIB, ZFAT, GBX2, RAX, ZNF230, ZXDB, HNF4G, HOXA3, ESR1, FOXA2, IFI16, E2F2, ISX, FOXD1, ZNF292, CLOCK, ZNF443, SP5, ZNF322, ZNF175, FOXN3, KLF4, TRPS1, IRX6, ASCL3, TOX3, EVX1, ZNF354B, ZFP36L2, ZNF517, ZNF197, ZNF334, HMX2, GLIS2, ZIC3, ZNF770, TEAD4, ZNF195, GMEB2, ZFP92, HOXB13, SOX7, BMAL2, ZNF660, ZNF329, NFIC, ZIM2, HOXB6, ZNF133, TEAD3, ZNF200, ZNF367, ZNF648, SP1, PRDM9, ZBTB46, ZNF761, KLRG1, ETV2, TFCP2L1, ZNF112, FOXL2, PRDM8, SOX1, POU2F2, ZNF454, ZNF599, NFIL3, ZNF397, ZNF449, ZNF577, E2F7, SP9, PTF1A, ZNF566, ZBTB25, LYL1, TGIF1, ZNF514, RELB, DUXA, NR2F1, THAP9, GRHL2, ZNF784, ZEB2, JDP2, PROP1, DRGX, NR1H2, ZNF556, ZNF737, FOXR2, ZNF683, SNAI3, ZNF891, ZSCAN1, TCF20, FOXJ1, MSC, PAX1, ZBTB8A, FOXF1, ZNF771, SALL3, GLIS3, ZBTB42, ZNF385B, SLC30A9, ZBTB6, ZNF655, TBX22, MIXL1, FOXP2, ZNF772, ZBTB45, ZNF33B, NEUROD2, TGIF2LX, CEBPA, POU1F1, ZNF281, POU3F3, PRDM14, ZNF470, YY1, DRAP1, SMAD3, ZNF506, NEUROG2, FOXD4, NR0B1, FOXO6, ZKSCAN2, ZNF141, ATOH7, BATF2, FOXI2, DLX5, BNC1, DMRT2, DMRTC2, THAP4, ZNF600, ELK1, ZNF425, ZNF624, ZNF28, BHLHE40, ZNF485, ZNF223, POU5F1B, PRKRIP1, RARB, OTX1, CAMTA2, ZNF35, VENTX, ZNF598, ZNF565, GZF1, KDM4E, TCF7, LCORL, BARX1, KDM2A, ZNF548, CEBPD, ZNF521, DLX4, YBX3, ZNF316, ZNF287, BCLAF1, ATF3, ATN1, ELF1, ZNF274, ZNF551, STAT5A, SNAI1, ZNF417, SIM1, ZNF114, HIC2, BCL6, ZNF710, ZNF563, RELA, ZFPM1, CBLL2, TFEB, SIX1, NFX1, NCOA3, ZNF236, ZBTB3, NFIX, GABPA, RARG, ZNF474, SCRT2, ZNF569, NR1I2, HLX, RCOR3, ZNF589, ZBTB1, PAX7, ZBTB34, TBX15, ESX1, ZNF561, ZKSCAN8, ZC3H3, DMTF1, PITX2, NANOG, SP140L, NKRF, TBX1, SEBOX, ZIM3, ZNF160, ZNF257, SMAD2, ZNF716, GATA6, ZSCAN5B, SREBF1, ZNF790, MEF2D, FEZF2, IRF4, ZBTB48, E2F4, STAT3, NFKB1, ZNF829, ZNF764, ZNF324B, RXRA, STAT4, ZNF263, OVOL3, MYNN, MYT1L, DDIT3, SKI, TBX2, ZNF428, PLAG1, NEUROG3, ZNF331, NFXL1, IRF7, OVOL1, TSC22D3, FOSL2, TCF24, ZFP28, ZFP14, ZNF629, ZNF14, ZNF250, ZNF222, HES1, ZBTB12, ZNF451, SMAD6, MKX, TP53, NFE2L1, ZNF354C, BCL11B, GCM2, ETF1, RFX8, TERF1, TBXT, HES4, SATB2, ZNF658, SRY, NR1H3, SOX6, ZNF804B, ARHGAP35, ZNF572, ZNF571, ZBED1, RORB, RCOR2, ZSCAN29, ARGFX, TFAP2A, ZNF670, MYSM1, TLX2, NR3C1, ZNF25, TAL2, ZNF483, HES6, HES3, ZIC2, MAF, PHOX2A, ZNF24, ZNF705D, STAT1, ZNF138, ZNF415, VSX1, TCF3, ELK3, STAT6, OVOL2, KLF15, MAX, NFE2L2, UBTFL1, ZNF554, MYCN, RUNX3, MLX, AHRR, ZNF341, ZNF75A, ZNF365, ZNF385C, ZNF75D, NOAZFP, EHF, ZIC4, TP63, PAX4, FOXD4L4, ZNF557, ZNFX1, SATB1, GATA3, ZNF337, ZNF618, SCAPER, NEUROD1, ZMAT4, ZNF639, KDM4C, ZC3H11A, CREB5, OSR2, FOS, NR2E3, ZBED2, ZNF345, VDR, ZNF169, HOXD10, THAP2, SOX9, FOSB, PBX4, ATF2, BOLA1, TBR1, NPAS3, RFX2, ZNF513, ZNF780A, ZNF107, MZF1, CRX, ZKSCAN3, TSHZ3, ZZZ3, ZNF616, ZNF502, ZNF3, PAX9, BARHL2, PRDM11, ZSCAN10, OSR1, ZNF777, ZNF800, ZNF646, ERF, ARID5B, NR2E1, IRF1, CDX2, ZBTB14, HSFY1, TSC22D4, ZNF285, FOXP3, ZNF136, FOXC1, ZNF841, YBX1, KDM5C, KLF16, PAX8, ZNF780B, ID2, ZNF880, ESRRB, ZNF570, ZNF395, FLI1, EBF4, ZNF350, ZNF438, HOXA10, ZBTB39, ZNF226, PBX1, MIER2, ZNF423, ATF5, ZBTB24, NFE2L3, ZNF442, ARNT2, MSX2, KLF10, PRDM12, ONECUT1, ZNF592, ZNF594, ZNF721, ZNF746, SOX13, ZFP42, PRRX1, XBP1, CREB3L4, FOXP1, DBP, KLF13, HOXA11, ZNF90, HAND1, HOXC10, ZNF32, ZFY, ZNF747, POU4F2, ZNF649, MBNL3, RFX7, RLF, WDHD1, SALL2, MNX1, PRDM7, ZSCAN20, RFX1, ATF1, NR1I3, FOXG1, SMAD7, MYB, ZNF493, RUNX1, ETS2, MYPOP, HNF1B, ZNF408, FOXB1, ZNF419, ZNF750, ELP3, ZNF391, IRF9, ZNF280A, ZNF558, SOX11, ZBTB18, E2F3, INSM1, ATMIN, PAX2, ZNF76, ZBTB9, SCRT1, ZNF264, FOXQ1, ZNF22, FOSL1, ZNF593, ZNF224, ZUP1, ZBTB33, HMX1, UBP1, ZSCAN22, ZNF703, PHOX2B, ZNF644, ID1, FOXP4, HOXA13, ZSCAN4, SOX14, ZNF576, ZNF354A, TFDP2, ZNF385A, DACH2, SIM2, SOX15, ZNF688, TCF25, ZNF19, CBFB, ZFPM2, ZNF689, ZNF627, ZFP37, NR2C1, ZIK1, ZNF480, ZNF213, THAP10, ZNF2, MYF5, ZNF503, POU5F1, BMAL1, ZBTB7B, USF1, ETV5, MIER3, NR0B2, TFEC, ZSCAN5A, HSF5, REST, CREB3, FOXD2, ZHX3, ZNF568, ZNF146, THRB, DMRTB1, MXD3, MYCL, ZNF836, ZNF653, LHX3, ZNF286A, ZEB1, ZNF606, ZNF135, EBF1, ZNF414, ZNF799, GRHL1, ZNF519, ZNF614, ETV6, HAND2, IRX2, AR, PRDM15, ZNF12, ZSCAN2, CREB1, FOXO3, ZBTB37, SPIB, POU4F1, HOXC12, ZNF284, ZNF134, ZNF33A, PRDM2, RBPJL, RFX3, IRF2, ZNF117, ZNF7, PPARA, ZNF214, ZNF619, CEBPB, ZNF99, SKOR1, ZBTB2, LEUTX, PLAGL1, AIRE, CREBZF, ZNF701, FOXI1, ZKSCAN4, STAT5B, PRDM16, ZNF792, SOX21, ZKSCAN7, ZNF157, FOXI3, ZFP64, ZNF595, KLF1, DACH1, ZNF121, SMYD2, NSD2, SP3, FEV, SIX3, ZNF611, SMAD5, FIZ1, ZNF763, REPIN1, TFCP2, ZNF347, ZKSCAN1, GFI1B, IRX1, ZNF524, ZNF674, IKZF5, POU3F1, UNCX, YEATS2, PATZ1, TCF19, NR5A2, ZBTB4, NKX3-1, ZNF804A, ELF2, GFI1, KRABD5, NHLH2, GBX1, ZNF184, HOXC5, ZBTB35, ZNF30, ZSCAN16, FOXE3, NFE2, ZNF410, ZNF607, NR3C2, ETV4, NFYC, ZNF304, SOX18, FERD3L, ZNF91, ZNF823, KLF11, SREBF2, AFF4, MEF2A, HMGA1, ZNF496, ZNF461, BCL11A, IRX3, ZBTB41, HOXA6, HOXC9, TUB, ZBTB7A, ZNF574, CXXC1, ZNF641, ZNF510, PBX3, ZNF132, ZNF816, HOXB7, HIF1A, DUX1, E2F8, HOXD9, HOXA2, VEZF1, FOXD3, ZFYVE26, ZNF534, MEIS2, TP73, HSF1, ZBTB47, ZNF416, RORA, HEYL, ZNF529, THAP12, POU4F3, ZNF69, MXD1, ZNF77, ZNF84, NFATC4, HOXB4, HEY1, GLI2, ZFP41, ZNF239, MYBL1, FOXM1, ZFHX3, FOXD4L1, ZNF526, EGR3, ZNF41, ZNF227, LHX1, OLIG2, THAP7, CEBPZ, ZNF732, CREBRF, PREB, ZBED4, ATF6, ZNF583, NRF1, ZNF584, ZFP90, IKZF1, ZNF550, SOX17, BOLA2, ZNF17, ZNF280B, MYT1, ZNF547, RHOXF1, ZNF768, ZNF605, ZNF254, DMRTA2, PPARG, TOX2, ZNF101, CEBPG, DMRTA1, ZNF326, RERE

Column: EMS118413-supplement-Supplementary_Table_1.xlsx-TFome_TFs-Supplementary_Table_1_TFs_in_the_Human_Tfome
Caption: 1,564 human TFs, including 1,732 splice-isoform-level open reading frames (ORFs) (Supplementary Fig. 1a,b and **Supplementary Table 1**)
Genes (1449): ZNF43, HIF3A, EN2, GSC2, ZBTB34, ONECUT2, SOX1, ESRRB, ATF6, ZNF862, ZNF224, PBX4, ZNF792, FOXP4, NKX2-6, CUX2, FOXL1, TCF7L2, TGIF1, ID2, TWIST1, ZKSCAN5, TUT4, PITX2, ZNF670, NR1D1, TP63, ZNF823, DMRT2, GABPB1, ZMAT1, ZNF107, ZNF438, ZNF326, SKI, ZNF875, OLIG2, SALL4, HOXA9, GATA3, IKZF3, FOXC1, NFIB, NR2F1, DRAP1, SOX3, PHF20, IRX1, FEZF2, ZNF518B, FIGLA, BATF2, EPAS1, ZNF275, ZSCAN23, THAP8, ZBTB42, ASH1L, ZNF135, ZBTB9, MIXL1, ZNF705G, AKNA, ZNF623, ZNF253, CENPT, ZNF7, HOXB4, ZBTB12, MAFF, EN1, SOX5, ZNF713, CRAMP1, TFAP2D, ZNF384, ZNF350, ATMIN, ZBTB38, TP73, NR5A2, ZNF433, ZNF728, BARHL1, ZNF777, TBX6, ZSCAN30, ZNF524, KLF1, ZNF570, NEUROD2, ZNF707, RC3H2, RFX1, OLIG1, RFX2, SETBP1, PRDM15, PRDM11, PRDM2, PRRX2, ZNF114, AFF4, ZNF860, EGR2, ZNF112, NOAZFP, TCFL5, NR0B1, ZNF382, ZNF496, TGIF2LY, MSX2, ZIK1, NPAS4, HMX3, ZNF37A, CPXCR1, ZNF558, ZNF813, SP100, ZNF653, HSF5, ATOH7, GCM1, PRDM14, FOXF2, ZNF704, TFDP1, ZNF774, ZNF280C, DMRTA1, ISL1, ZKSCAN7, ZNF423, NEUROG2, ATF7, ZNF335, ZNF530, MYF5, ZNF217, ATF5, WDHD1, ZNF74, ZNF233, BMAL1, ZNF776, SMAD1, UBTF, NKX3-2, ZNF658, ZIC4, FOXD4L1, ZXDB, ZNF319, ZNF827, SMAD2, HES1, NPAS1, ZBTB16, FOXK1, ZNF71, FOXG1, BSX, ETV7, ZNF521, ZNF280B, E2F6, ZNF790, PHOX2A, UNCX, ZNF398, GMEB1, ZNF519, SNAI1, HNF1A, ZNF561, ZNF300, TBX3, FOXN1, POU2F3, ZFP42, ZNF16, ZNF613, TWIST2, NFKB2, ELP3, ZBTB39, ZKSCAN1, STAT3, ZNF311, MLX, PHB2, ZBTB25, ZNF678, GFI1, ZNF35, ZNF214, TEAD1, DLX4, HDX, ZNF668, ZIC5, ZNF333, RXRB, HSFY2, TCF12, ZSCAN16, ZNF25, PRDM5, BHLHE22, ZNF432, PLEK, THAP3, TFAP2C, ZSCAN25, ZNF229, SREBF2, ZNF121, RXRA, ZFAT, ZNF814, OTX2, HOXA3, PRKRIP1, PLAGL1, ZNF600, SOX13, CREB3L3, NR6A1, MXD4, ZBTB35, DLX1, ZNF142, MYCL, ZSCAN21, ZNF718, ZNF511, ZNF440, ZNF692, ZNF579, ZNF853, ATOH8, PAX1, BCLAF1, TUT7, NR2C1, ZNF782, ZBTB47, RFX8, TCF25, NKX2-8, ZNF786, PBX3, BOLA2, ZNF575, ELK3, ZNF593, NR2C2, GLI1, ZNF12, CDX1, RFX5, NR3C1, DMTF1, ZNF226, EHF, NKX2-2, ETV3, SLC30A9, NPAS2, NFYC, HAND1, MEOX1, CREBL2, MSGN1, ZNF200, ZNF565, ZSCAN2, NKX2-4, SUZ12, SALL3, ZFP69B, PHOX2B, ZNF584, MIS18BP1, PKNOX1, ZC3H3, MEIS2, HOXD4, ZSCAN26, MYB, ZNF701, CXXC1, MYCN, EGR4, ZNF597, HOXB9, CAMTA2, ZFP62, THRA, ZNF284, SMYD2, ZBTB8A, EMX1, ZNF219, ZNF28, ZNF675, TP53, ZBED4, GATA6, ZNF23, HOXA6, ZEB1, SCRT1, ZNF726, THAP9, ZNF528, ZNF697, POU3F1, CREB1, ZIC1, RERE, NR2E3, SOX30, NKX6-1, ZNF639, ZNF460, ZNF484, HMBOX1, ZNF888, FOXN3, ZNF789, FOXP3, HOXB3, ZNF550, ZNF316, SNAPC4, ZNF804B, POU5F1B, ZNF705D, KLRG1, ZNF548, HOXB13, NCOA1, ZNF92, MSC, KRABD5, ZBTB45, THAP2, NHLH2, ZNF44, ZNF497, GLI3, THAP4, ZNF266, SIX3, ZUP1, ZFPM1, ZNF700, TFEC, ZC3H11A, MGA, ZNF177, E2F5, TCF4, SPIC, SIM2, FOXJ2, OTX1, ZNF582, SOX9, HEYL, ZNF878, FOXL2, MYNN, KDM4E, ZNF665, ZNF526, ZNF799, HOXA7, ZNF189, ZNF385B, FOXA3, ZNF155, HOXD3, UBP1, BACH2, VENTX, ZNF420, HOXC6, AEBP2, ZNF324B, HOXD11, ZNF264, ZNF8, ZNF367, JDP2, ZNF143, ADNP, ZBTB4, SOX21, ZNF716, STAT5A, TCF23, ZBTB48, HNF1B, ZNF780B, FOXD4L4, MEF2A, JUN, E2F1, THAP7, RAX2, ZNF419, SMAD7, ZNF277, ZNF587, MYT1L, NKX6-2, RELA, TADA2B, ZNF502, NPAS3, ZNF831, SP9, ZNF76, DUX4, TBX18, HES5, ZNF404, ZKSCAN3, FOXI3, ZNF736, MXD3, ERF, ZNF239, FOXN2, ZNF136, ZNF358, ZIC3, HAND2, PRDM1, ZSCAN10, DACH1, LHX5, IKZF1, NKX2-1, ZBTB17, MEF2D, FOXD3, JUND, OLIG3, FOXP2, ZNF85, DMRTC2, ETS2, ETV2, SP1, SP3, ZNF431, TEAD3, MAZ, KDM4C, ZBTB3, ZNF750, HOXA13, BCL11A, ZBTB14, NOC3L, ZNF341, ZSCAN29, MESP2, BOLA1, FOS, TFE3, PREB, PRDM13, RBPJ, USF3, IRX2, MIER3, PTF1A, ZNF45, ZNF257, IKZF2, LHX1, ATXN7, PRDM12, FOXE1, GTF3A, NFX1, ZNF354C, POU3F4, SPI1, CTCF, IKZF5, ZNF703, ZNF549, FERD3L, ZNF865, SOX7, ZNF250, ZNF34, ZNF724, ZBTB33, KLF11, ZNF791, ZNF197, ZNF696, ASCL4, ZEB2, SIM1, ZNF850, RUNX1, MAX, ZNF711, RCOR1, ZNF443, ZNF491, DUX1, ZNF408, ZNF708, MEOX2, SRF, ZNF771, ZNF705A, ZNF630, EBF3, ZNF606, PRDM8, MYC, ZNF552, ZNF17, HEY2, HOXB7, ARID3A, TRERF1, ZNF417, DLX2, ONECUT1, ZNF616, ELK1, FOXQ1, NR4A3, ZFP64, ZNF560, ZSCAN32, ZNF83, ZNF70, ZNF891, ZNF337, HIVEP2, ZNF518A, ZSCAN5A, ZNF654, PLAGL2, ELK4, ZNF772, SOX11, ZNF334, ERG, RAX, ZKSCAN2, ZBTB18, TERB1, DPF1, ZNF232, ZNF583, CEBPA, ZNF829, ZNF426, ZNF407, OVOL1, ZNF714, IRF8, KLF9, ZSCAN22, ZSCAN12, REST, ZNF536, ZNF845, ZNF33B, MXI1, NR0B2, YY1, ZNF48, DMRT1, KLF5, SOX2, RHOXF1, FOXI1, ZNF81, RHOXF2B, FOXD4L3, ZNF345, MYBL1, OVOL2, ZNF684, ZNF276, HMX2, ZNF766, ZNF608, MYPOP, IRF2, HELT, BATF3, HLF, RFXANK, NFXL1, ZNF585A, ZNF846, NR2E1, ZNF180, GSX2, PAX9, ZNF568, RCOR2, SALL1, TSHZ3, ZNF595, NFE2L3, HOXD1, YEATS2, KLF2, NR1H4, FOXD4L5, ZNF664, THAP10, ZNF157, ZNF619, FOXF1, AHRR, ZNF454, ZNF169, SOHLH1, ZNF487, ZNF474, ZNF618, YBX1, PROP1, ESX1, HSF1, FAM170A, ETS1, CRX, NFAT5, ZNFX1, ZNF587B, PDX1, LHX4, ZNF30, NR1H2, SMAD6, ZNF740, GPRASP3, GZF1, ZNF165, ZNF621, ZNF14, TSHZ1, CIZ1, FLI1, FOXB2, ZNF227, HSF2, ZNF837, ZNF624, IRF5, TSC22D3, HOXC5, DBP, PAWR, ZNF768, EGR1, HEY1, ZC3H15, ZXDC, ZNF428, ZBTB1, ZNF154, NR2F2, PAX4, STAT6, ZNF69, ZNF3, ZNF605, NRF1, ZNF652, PRDM7, ZNF331, KLF4, ZNF175, BOLA3, ZNF101, ZNF541, TBX22, NR4A1, ZNF133, SALL2, ZNF567, ZNF821, ZNF804A, EGR3, GATAD1, TLX3, VSX2, ZNF365, ZNF490, ZNF302, ZNF749, ZFP69, MNT, RORA, RUNX3, ZNF554, HES7, ZBTB5, TGIF2LX, FOXH1, ZNF24, INSM2, ZNF835, GLIS1, ZNF479, ZNF732, ZNF778, DUXA, NFE2L2, ZNF318, ZNF280D, HMX1, RFX7, PRDM16, GSC, TBXT, HIC2, CEBPG, HOXD13, E2F2, NFIX, PRDM9, ZNF32, MIDEAS, ZIM3, ZNF267, CBFB, ZNF140, HLX, ZNF236, ZKSCAN4, ZNF841, ZFYVE26, ZNF471, AR, SETD1A, ZNF470, FOXO1, HOXD10, BCL11B, CAMTA1, POU4F1, SP8, ZSCAN5C, OVOL3, OSR2, ZIC2, ZNF397, FOXD2, SMAD5, ZNF641, TCF7L1, SOX18, ZNF611, ZNF93, CDX4, NFIL3, HOXC10, ZXDA, DMRTA2, ZNF234, KLF10, MIER1, GRHL2, ZBTB20, MLXIPL, ZNF134, TFDP2, PAX7, ZHX2, LCOR, SIX4, ETV5, TGIF2, ZSCAN20, ZNF729, REPIN1, ALX3, ZNF445, VAX1, ZNF391, ZNF626, TBX10, DBX2, ZNF222, ZNF41, TBX19, HOXC13, DBX1, TBX21, ZBTB11, E4F1, TRPS1, ZNF280A, BHLHA9, ZNF503, ZNF429, ZNF648, ZNF775, ZBTB46, ZNF286A, HOXA10, LHX9, E2F7, ZNF395, ZNF671, ZNF184, ZNF19, ZNF780A, ZNF493, ZNF672, ZNF20, ZBED1, ZNF571, ZNF586, NFATC2, ZNF662, ZNF746, ZNF525, NFYA, NR2F6, NCOA3, POU6F2, ZNF689, ZFP90, ZNF486, BACH1, TLX2, INSM1, HOPX, DNAJC2, ZNF563, ZNF132, ZNF488, MSX1, ZNF557, HOXC4, RLF, DDIT3, MEIS3, ZNF609, CARHSP1, CEBPZ, PCGF6, GABPA, DACH2, ZNF660, HOXD9, ZNF396, ZNF516, MTF1, KDM5C, ZNF735, POU5F2, ZNF559, EZH1, PGR, ATF1, ZNF836, SOX6, THAP1, SREBF1, ZNF354B, ZNF620, MYSM1, ZNF644, RFX3, ZNF615, MEF2C, CREBZF, RBPJL, HOXC12, THAP12, TCF24, ZNF347, TBX1, FOXK2, KLF8, SATB1, ZFP57, GRHL3, ELF5, IFI16, ZNF320, NKRF, POU4F2, NRL, ISX, ZNF667, ZNF366, ZFP1, MYBL2, ELF4, ZNF506, ZNF513, DPF2, ZNF346, NFE2, ZNF174, ZNF800, ZNF410, BNC2, FOXO6, RREB1, HOXA11, BATF, NR1D2, NFRKB, ZNF649, DMRT3, SP4, ZNF414, BMP2, MKX, HOXD8, ZNF138, ZNF572, ZNF581, KLF6, ZNF436, ZNF449, TCF20, NKX1-1, ZNF507, PROX1, FIZ1, ZBTB26, GBX2, TAL2, ASCL5, NEUROD1, SIX6, ZSCAN4, MLXIP, ZBTB41, ZNF576, MAEL, ZNF480, ZNF784, ZNF555, HES2, ZNF492, ZNF462, ZNF808, SCAPER, ZNF213, RBAK, ONECUT3, STAT5B, ZNF646, ZNF281, LHX2, OSR1, ZNF547, ZNF223, EMX2, TSC22D4, HES3, DMRTB1, IKZF4, ZFP36L1, NFKB1, RORB, ZNF208, NR1H3, FOXD4, PKNOX2, ZNF629, ZNF705B, IRX6, ZNF292, ZNF677, FOXD1, HESX1, TERF2, ASCL2, ZNF879, PAX2, TFCP2, ZNF594, GMEB2, ZNF598, ZNF461, ZNF160, ESRRA, ZNF709, TFDP3, MZF1, ZNF230, ALX4, LBX2, FOXB1, ZNF251, HOXB5, PBX1, BBX, SP6, ELF3, TEAD4, ETV3L, HNF4G, ZNF75A, HIC1, ZNF532, IRF9, ZNF442, ZMAT2, CBLL2, NHLH1, KLF13, NFYB, ZNF182, TSHZ2, NKX6-3, MBNL3, TOX2, ZNF235, HOXB1, ZNF77, DMBX1, VSX1, AHR, GATA2, ZIM2, SHOX, CEBPB, SIX5, ZBTB24, ZNF329, ZNF248, NOTO, MLLT1, JAZF1, IRF4, ZNF787, GBX1, EBF4, EVX2, ZHX3, NR5A1, MYF6, ZNF883, ZBTB7B, USF1, ZNF146, HOXC9, ZNF124, KDM2A, HSF4, ZNF22, TFEB, MAFA, FOXE3, CLOCK, HOXD12, EOMES, LCORL, HSFY1, ARNT2, PRDM4, ZNF79, ZNF510, ZNF98, SCX, STAT2, ZNF805, TOX3, ATF4, ZNF730, DRGX, CTCFL, GRHL1, ZNF385C, TFAP2A, AFF1, ZBTB43, PAX8, ZNF141, ZNF260, TLX1, FOXD4L6, PAX5, FEZF1, ZNF529, TCF7, FOXJ3, SKOR1, ZNF627, RCOR3, ZNF211, SOX8, ARX, CREBRF, ZNF385A, ISL2, ZNF852, DNAJC21, ZNF569, TFCP2L1, ZBTB10, ZBTB21, ZNF90, ZNF467, ZNF688, ZNF580, E2F8, TFAP2E, ZNF212, PLAG1, SKIL, DEAF1, BARHL2, ZNF425, ZNF416, ZNF451, LMX1B, TFAP2B, SKOR2, MEF2B, ZBTB7C, GLIS3, GLIS2, ZNF614, ZFP14, LHX6, ZNF148, ZNF607, SP7, ZBED3, ASCL3, ZNF441, ZNF473, GLI4, PITX1, ZNF80, ZNF573, PITX3, ZSCAN31, NR1I3, ZNF683, ZFX, SPDEF, ZNF783, IRF7, SEBOX, ZGLP1, BARX2, NANOG, HOXC8, ZNF843, NFATC4, ZNF596, ETV6, IRX5, TBX2, ZNF761, ZNF33A, ZNF747, AIRE, MITF, NKX1-2, DR1, ZNF99, GFI1B, TCF19, SRY, MIER2, ZFPM2, TPRX1, ATOH1, JUNB, ZNF468, ZNF676, ZNF880, ZBED2, ZNF706, HES6, REL, IRF3, ZNF66, FOSL2, ZNF585B, POU1F1, ZNF418, PRDM6, ZNF727, XBP1, RUNX2, WT1, TFAP4, GCM2, ID1, NOBOX, HOXA1, NFIA, ZNF562, MAFG, ZNF26, SNAI2, ZSCAN9, ZNF285, SOX4, ZNF566, ZFHX2, LYL1, ERVK3-1, FOXS1, ZBTB6, TCF15, MESP1, KCMF1, ZSCAN5B, ZNF534, SMAD4, ZNF710, ZFP92, EBF1, PROX2, GATA5, ZMAT3, SOX17, HOXA4, ZBTB40, NSD2, HOXA5, ZNF592, ZNF282, NR3C2, SP2, IRX3, ZNF680, ZNF415, E2F3, HES4, ZNF268, ZNF682, ZNF681, PRDM10, MYT1, ZNF793, SOHLH2, TEAD2, TBX20, DLX5, OTP, ID3, SIX2, FOXA2, MNX1, PHF2, ZNF695, TCF21, GON4L, ZNF221, ZNF527, POU3F3, SNAI3, ZNF655, PRRX1, ZBTB7A, RFX4, ZNF324, NKX2-5, CEBPD, ARGFX, ZNF830, HOXA2, TBX5, BHLHE41, SP140L, NKX3-1, ELF1, KLF14, ZNF763, YBX3, ZNF2, ZNF273, CREB3, ZNF721, SMAD3, TUB, ZNF717, ZFY, THAP11, BARX1, ZNF517, BOLA2B, ZNF844, ZNF551, ZNF91, ETF1, ELF2, TCF3, HHEX, MEIS1, ZNF556, LBX1, RFX6, ZNF669, HOXB6, KIAA1549, CIC, FOXI2, ZNF599, STAT4, TAL1, EVX1, GSX1, NEUROD6, ZNF317, FOXN4, ZNF256, TBR1, ZNF514, ZNF485, FOSL1, ZFP36L2, CDC5L, DLX3, ZFHX3, MAFB, ZNF577, PAX6, SPIB, ZMAT4, ZNF610, ZNF383, ZBTB2, ID4, AHCTF1, NFIC, BMAL2, TOX4, CREB3L4, ZNF546, ZNF564, VEZF1, IRF1, MAFK, ZNF543, HOMEZ, ETV1, KLF16, LHX3, ZNF254, ZZZ3, ZNF500, FOXP1, KLF17, BHLHE40, ZNF839, VAX2, MAF, EZH2, ARNT, SOX10, ZNF589, TSC22D2, TERF1, ZNF322, SATB2, HIF1A, CREB3L1, ZNF84, ZBTB32, KLF7, CREB5, ZBTB8B, ZNF501, ZNF737, ZNF540, CREB3L2, ZBTB44, TFAM, TBX4, LEUTX, ZNF181, FEV, NEUROG3, ATF3, ZNF574, THAP6, E2F4, PBX2, ZNF117, ZBTB37, ASCL1, HOXB8, SP5, ZNF770, ZNF544, ARID5B, ZNF304, KLF3, NKX2-3, CEBPE, KLF12, RELB, LMX1A, GLI2, HOXB2, FOXJ1, UNKL, STAT1, TEF, GATA4, ZNF674, SCRT2, MXD1, ATN1, TSC22D1, KLF15, ZNF687, HMGA1, IRX4, BNC1, ZNF512, DLX6, ETV4, DPRX, ZNF764, PAX3, ZNF296, ZNF195, NR1I2, SIX1, ZNF283, ST18, FOSB

Column: EMS118413-supplement-Supplementary_Table_4.xlsx-Sheet1-Supplementary_Table_4_Novelty_and_tissue_expression_of_290_TF_hits
Caption: have not been previously reported as programming or differentiation factors upon overexpression (Fig. 1b, **Supplementary Table 4**)
Genes (280): GATA5, TEAD2, ZC3H3, THAP3, CEBPE, ZNF468, NR0B1, ZNF48, ZNF141, MECOM, PCGF6, ZNF540, SOX9, LMX1A, THAP8, AR, ID2, ASCL3, ZNF536, ZBTB42, SOX4, HSFY1, NR1H3, ZBTB40, ZNF793, IRF1, ZNF718, CBFB, NKX3-1, ZNF768, ZNF684, STAT6, ZIM2, ZNF148, BATF2, MITF, DDIT3, ZNF107, DPF1, FOXN2, NFYB, ZNF614, HOXA10, ZZZ3, ZNF644, HES1, ZNF492, BHLHE40, ZFP92, ZNF705A, ZSCAN32, HOXA6, ELF5, MYB, ZBTB1, ZNF816, RFX7, HLF, SPIC, FOS, TFEC, ZNF440, MLXIP, ID1, ZNF585A, FLI1, ZHX3, POU4F2, HOXA9, NANOG, ZNF114, TEAD4, HHEX, ZNF92, NR1H4, POU1F1, ZIC3, ZNF667, EPAS1, HSFY2, GFI1B, AKNA, BOLA2, MEIS1, KLF7, ZBTB8B, HOXC9, MYF6, MEOX1, ZNF253, ZNF678, EBF4, ZNF766, OTX1, ZNF600, ZNF367, ZNF695, SOX6, ZNF541, PBX4, PAX7, ZNF700, ZNF687, ZNF302, MIER1, ZNF33B, HOXB6, ZBTB3, ZNF324B, SMAD9, NEUROD4, HOXB9, NFIX, TERF1, HMBOX1, NKX1-2, ZNF239, ETS1, ZNF311, ZNF512, PITX2, AFF1, HES2, ZNF17, POU5F2, DLX3, ZNF236, DMRTA2, DR1, ZNF28, ZNF626, TFDP2, EGR2, ZNF358, CREBL2, RELA, NEUROG1, ZNF703, MAX, SOX1, CREBZF, GRHL2, ZNF547, ZNF710, TSC22D3, TLX2, ZNF83, MESP1, FAM170A, ZNF692, PPARD, BBX, ZSCAN5B, ZBTB7A, BHLHE23, DRAP1, ZNF260, ZNF449, ASCL1, UBP1, ZNF22, ZNF34, PREB, NEUROG3, NFIC, GABPA, ATF7, TFEB, ZNF320, ZNF138, GON4L, GBX1, SP140L, JDP2, FOXD2, ZNF324, ISX, FERD3L, ZNF44, ZNF655, OTP, TAL2, ZNF200, TERF2, SPDEF, NEUROG2, MEIS3, ZNF26, IRX5, ZNF135, RXRG, ZNF419, ZSCAN1, ZNF701, ZNF570, ZBTB44, VSX1, ZIK1, ETV6, GCM2, HESX1, ELF4, ZNF616, FOXD1, MYOG, BOLA2B, ZNF593, ZNF99, DMRTA1, PPARA, IKZF5, ZNF333, ZBTB6, BACH2, TFDP3, MAFK, ZNF69, E2F3, TFE3, FOXJ1, ZNF774, ZSCAN25, ETV3L, ZNF317, ZMAT4, DLX5, ZSCAN26, MAZ, HMGA1, SOX2, ZNF93, EVX2, CPXCR1, TFAP2A, ZNF827, HOXB13, CDX1, MEOX2, AIRE, PRDM7, ZNF85, ZNF705D, ZBTB38, OTX2, ZNF726, ALX4, THAP1, GLI1, ZNF160, DMRT3, ATOH1, ZNF562, DPRX, ZNF98, FOSB, ATF2, ZNF491, THAP6, ZNF560, PRRX1, ZNF607, ZFHX2, HOXD3, RFXANK, ZNF697, BATF, CREB1, CREB5, ZNF202, SOX14, SMAD4, USF1, ATF6, HOXD8, ZNF256, PLEK, BOLA3, NFAT5, DBX1, ZBTB7C

Column: EMS118413-supplement-Supplementary_Table_6.xlsx-Sheet1-Supplementary_Table_6_TFs_involved_in_oligodendrocyte_development
Caption: involved in oligodendrocyte differentiation and maturation in vivo using prior knowledge from developmental biology (**Supplementary Table 6**)
Genes (16): TF, NKX6-2, ZNF536, NKX6-1, SOX9, SOX6, NKX2-2, OLIG2, SOX13, MYRF, MYT1, ZNF488, OLIG1, SOX8, SOX17, SOX10
